Paper: PMC6755236
Source: Rummagene, which extracts columns of genes from supplementary tables. Genes are given as human symbols even where the study used another organism, and not in the table's order.

Column: mmr-20-04-2990.nxml--Gene
Caption: max cvl=−367.5751; Fig. 3B. The Cox-PH regression coefficients are indicated in Fig. 3C and **Table II**  Cox's proportional hazards regression coefficients of the 8 signature genesCCDC136ABCG2CYP26A1TNNI3SYT13FOXC2CXCL5TMEM233
Genes (8): ABCG2 CCDC136 CXCL5 CYP26A1 FOXC2 SYT13 TMEM233 TNNI3
